Paper: PMC11616302 (part 2 of 2)
Gene lists read by software from the paper's tables and supplementary files (Rummagene). Names were converted to human gene symbols, whatever the organism studied; row order is not kept.

Column: 12967_2024_5921_MOESM11_ESM.xlsx-del_genes_conf_90-11p15_5_1; 12967_2024_5921_MOESM11_ESM.xlsx-del_genes_conf_90-11q11; 12967_2024_5921_MOESM11_ESM.xlsx-del_genes_conf_90-11q25; 12967_2024_5921_MOESM11_ESM.xlsx-del_genes_conf_90-11q14_3
Genes (1230): DDB1, OR10A5, CD44, DLAT, PAAF1, ATG2A, OR4D9, SYT12, GPHA2, PRCP, STIP1, OR51E1, ELMOD1, MCAM, PNPLA2, OR4D10, SIRT3, TMEM216, OR51A4, PPFIBP2, APOA1, RCN1, LGALS12, OR4D5, FERMT3, C11orf21, OR8H3, LDHC, RIC3, PITPNM1, MFRP, INS, MYEOV, LRRC32, PACSIN3, MPZL3, SPATA19, CTTN, CYB561A3, FANCF, OR5D18, CWF19L2, CSTPP1, MTCH2, PPFIA1, STX5, OR52D1, OR9I1, MRPL11, TBC1D10C, SERGEF, TP53I11, SELENOH, VWA5A, DPAGT1, IMMP1L, FKBP2, PATE1, C11orf86, RAG1, CCDC15, KCNQ1, TENM4, TMPRSS13, IPO7, PATE4, PTPMT1, PPP6R3, OR51L1, NCAPD3, OR2AG1, STX3, MMP1, FDX1, MRGPRX2, OR52I2, C11orf58, TRIM66, ZDHHC5, ARHGEF17, ADAMTS8, MRGPRE, FADD, APIP, ATM, CD6, PC, UPK2, MYRF, ACER3, MRPL23, SCUBE2, SCGB1D1, ABCC8, PGA3, LPXN, OR5AK2, OR8J1, DYNC2H1, POU2AF2, SLC39A13, ESAM, POU2AF1, MRPL21, OR52R1, TUT1, MS4A7, CTSD, USH1C, FOLH1, OR52W1, CD3D, TRIM6-TRIM34, EXPH5, SPTBN2, PDHX, CD248, BRMS1, OR5B17, OR52B4, TTC9C, TESMIN, DCHS1, KRTAP5-8, POLR2L, OR51B4, ALDH3B2, NDUFS8, OR5M11, DUSP8, POLA2, SIDT2, RRP8, CORO1B, OR5A2, CYB5R2, OR5B12, TMEM25, OR4P4, ALG9, TP53AIP1, BTBD10, SYT9, PAFAH1B2, SLC17A6, BACE1, OR4A15, TMEM223, FREY1, CREB3L1, OR4B1, PTS, SWAP70, CTNND1, SCT, LYVE1, TOP6BL, TMEM138, ACRV1, METTL15, KRTAP5-1, RASSF7, AMOTL1, CPT1A, CENATAC, SPTY2D1, NDUFV1, C11orf42, PSMC3, KRTAP5-6, SIK2, SMTNL1, CD3E, SAAL1, GRK2, SYT8, INS-IGF2, RNF26, GNG3, OR52N5, PATE3, INCENP, SF1, AGBL2, PPP1R14B, DSCAML1, ZFP91, OTUB1, CYP2R1, WEE1, GPR83, AP2A2, ZNRD2, OLFML1, MAPK8IP1, LRRC10B, ZP1, TMPRSS5, RBM4B, TRIM3, ELF5, HBD, TMEM218, HYLS1, HTR3B, TSPAN18, OR4C11, OR5B3, DRD2, UBXN1, KRTAP5-11, SAXO4, NOX4, ASRGL1, SIGIRR, SLC3A2, PIH1D2, TRIM22, ART1, PSMD13, WT1, TMX2, PLCB3, NAP1L4, CCDC89, SYT13, DTX4, ADAMTS15, DGAT2, MS4A2, TCN1, BKGD, IGSF9B, HIKESHI, OR51T1, PRDM11, OR1S1, OR4C15, VSTM5, TMEM126B, LTBP3, PTPRJ, TMPRSS4, DIXDC1, SNX15, RPLP2, CABP4, SLC37A4, NUMA1, OR52K1, COMMD9, ZBTB44, FAU, LGR4, RBM4, HMBS, MRGPRF, PRG2, OR5M1, FEN1, TRIM51, OR10A2, CASP5, DGKZ, PLAAT4, HEPHL1, OR52E8, GLB1L3, OR8D2, THYN1, OR5B21, LIPT2, INTS4, ZW10, JHY, ARHGEF12, ACCS, ADM, SLC29A2, TRIM64B, FOLR1, LDHA, CATSPERZ, KIRREL3, TPH1, EI24, MS4A6E, SLC35C1, SYTL2, OR10AG1, RAB30, RNF121, ST3GAL4, SYVN1, SLCO2B1, NXPE4, OR9G9, TUB, SDHAF2, CAT, MS4A15, C11orf87, OR10G9, MUC2, KCTD14, OR8U1, ROBO4, TIMM10B, RELA, OR4D11, SCGB2A1, ANO5, SRSF8, GAL, F2, CNTF, CST6, THAP12, DPF2, PACS1, IGF2, HBG1, GAS2, PANX1, TMEM151A, DEAF1, ANKRD42, MS4A4A, CASP12, OR10G7, MYOD1, FUT4, TNNI2, LRRC55, CNGA4, APBB1, HSD17B12, TMEM126A, OR6T1, SERPINH1, SLC35F2, RNH1, OR8B4, LMO1, DDI1, MPEG1, MED17, RIN1, OR52N1, PIWIL4, LUZP2, BRSK2, KBTBD4, TECTA, NAT10, DDB2, MRE11, PATL1, CNOT12, TRPC6, PGA4, RTN3, FOLR3, OR6A2, AHNAK, ARFGAP2, ZFTA, OR10V1, SLN, CCDC87, TBX10, CDKN1C, LMO2, CFL1, TRAPPC4, SIRAL1, APOC3, RPS25, TCP11L1, MADD, C11orf96, C11orf91, CHST1, FAM168A, PTDSS2, PDE2A, TREH, NLRP14, OVOL1, OR5J2, USP47, MARK2, GSTP1, CCS, FYRD1, MAML2, OR52J3, SLC37A2, OR5AR1, INTS5, BCL9L, LTO1, NDUFS3, RAG2, CHRDL2, FADS2, OR4C16, POLR2G, EIF1AD, OR8D4, ARL14EP, KLC2, MEN1, CHORDC1, PGAP2, TRIM29, OR10W1, OR51B2, FADS3, KCNK7, DRD4, NAALAD2, SLC22A10, MDK, ZBTB16, IGHMBP2, CRYAB, PLAAT5, ANO3, FAM181B, NDUFC2, HTATIP2, SAC3D1, CELF1, NTM, PRG3, GPR152, DAGLA, PAK1, EIF4G2, TIGD3, UBQLN3, ANO1, OR4C3, TM7SF2, OR9G4, NNMT, RAB39A, TMEM86A, IL10RA, CEP126, GDPD5, CALCA, CFAP300, MMP3, AQP11, SRPRA, OR10A3, ALX4, CCDC73, KRTAP5-9, UNC93B1, OR5M9, CCDC83, MS4A14, UBASH3B, LRRC56, CRACR2B, PPME1, OR9Q2, MUC5B, APOA5, RPS13, IGSF22, OR51G2, ZPR1, PLAAT3, API5, CADM1, BBOX1, RBM7, ANKRD49, B4GALNT4, CARD18, DDX25, NLRP10, OR4S2, GLYATL2, PTH, COX8A, SCGB1A1, GRIK4, PTGDR2, OR52L1, IFITM10, HSPA8, MS4A3, SCN2B, CPSF7, HARBI1, MPPED2, BIRC3, PAX6, TRIM77, MMP8, OR5M3, MRPL16, UBE2L6, SLC15A3, TRIM64C, DPP3, MSANTD2, SCN4B, PRMT3, NAA40, CSKMT, DBX1, THRSP, OR56A5, TALDO1, CDC42BPG, ENDOD1, OR56B4, HSPB2, VEGFB, CCDC86, EPS8L2, CARNS1, FAM111A, OR5AP2, MPZL2, KBTBD3, LDHAL6A, YPEL4, ZC3H12C, FGF3, CCDC90B, DENND5A, BDNF, PLET1, TRIM5, CWC15, LRFN4, EED, ANO9, CATSPER1, OR51I2, SBF2, TMEM80, OR9G1, IFITM1, OR4S1, C11orf68, MMP26, MAP4K2, CHRNA10, EML3, DLG2, BTBD18, MRGPRX4, OR51F2, CHKA, AKIP1, MRGPRG, PGGHG, JAML, OR5W2, OR52E6, RNF141, ETS1, OR52A1, TMEM258, CAPRIN1, OR56A1, TSPAN32, B3GAT1, FOXR1, VPS11, SLC22A6, OR5B2, NECTIN1, MICAL2, USP2, SLC6A5, DDX10, OR52N4, DDX6, KDM4E, EEF1G, C11orf65, OR52E4, SVIP, TRAF6, LIN7C, KLHL35, PEX16, TMEM135, CTSF, DEPDC7, RAB3IL1, DENND2B, HRAS, NKAPD1, PHLDA2, NUP160, VPS26B, ANGPTL5, IRAG1, CDK2AP2, OR8A1, TIRAP, OR5A1, NRGN, BATF2, SCGB1D4, PDE3B, SSH3, CREBZF, EHBP1L1, ZNF215, CEND1, DNAJC4, APLP2, KRTAP5-4, PGR, PARVA, TIMM8B, DHCR7, OR4X1, HYOU1, PPP1CA, GLB1L2, PSMA1, TTC12, CD81, RSF1, MS4A8, NXPE2, OR5P3, MS4A10, SLC36A4, PDGFD, FXYD6-FXYD2, NARS2, CHRM4, PCF11, OR4C6, FOSL1, FZD4, CCDC34, VSIG2, ESRRA, DNAJC24, OR5M8, OR10Q1, NADSYN1, SPCS2, OR8J3, EIF3F, REXO2, FAM89B, SLC22A8, GLYATL1, ARCN1, MRGPRD, XRRA1, ZDHHC13, NCAM1, GATD1, VWCE, MS4A12, POLD4, SLC25A22, PAMR1, P2RX3, KIAA1549L, OMP, OOSP2, TIMM10, OR51S1, P2RY6, TRIM6, TRPT1, ATL3, PRDX5, ATG13, OR10G4, SAA2, QSER1, USP28, FADS1, RPS6KB2, MAJIN, KRTAP5-3, OR52H1, OR52A5, RELT, MTMR2, BMAL1, NUCB2, SNX32, CCDC82, ARL2, CXCR5, GRAMD1B, B3GAT3, SLC67A1, RBM14, BCO2, OR8B3, UVRAG, OR8K5, ZFPL1, SMCO4, TRMT112, KMT5B, NRXN2, OR51E2, ABCG4, GDPD4, SSRP1, PKP3, OR8K1, BBS1, CASP4, FCHSD2, SLC22A12, OR52K2, P4HA3, EFEMP2, CHRM1, DCUN1D5, OR4C13, OR51B6, CSNK2A3, RBMXL2, IFITM3, NAV2, B3GNT6, SIAE, FIBIN, ARAP1, TRIM49, CABP2, SPA17, POGLUT3, TRIM34, RPL27A, LSP1, MRGPRX1, OSBPL5, NPAT, VPS37C, PRSS23, CALCB, FDXACB1, BIRC2, MTA2, FGF4, GPR137, OR52B2, OR9Q1, PCNX3, PGA5, DKK3, SC5D, C1QTNF4, ALG8, PRDM10, OR5T2, MSANTD4, PYGM, OR8G5, JAM3, PRRG4, ST14, BET1L, ARHGAP1, TSGA10IP, C2CD2L, SCGB2A2, OR2AT4, FIBP, FLI1, MS4A1, PKNOX2, THY1, TRIM44, CUL5, AASDHPPT, ART5, INSC, SHANK2, FSHB, SLC43A3, OR8D1, ARHGAP42, OR56A4, OR5P2, CTSW, MMP7, DDIAS, SCGB1C1, PTPRCAP, OR51G1, PLEKHB1, RCOR2, SCN3B, CD59, C1QTNF5, GALNT18, SPON1, RNF169, H2AX, RPS6KA4, OR52I1, ZBTB3, TRIM64, CLCF1, CARD16, CLP1, SLC22A24, TSG101, PPP2R5B, DEUP1, NAALADL1, E2F8, MED19, CIMAP1A, C11orf16, TAGLN, OR51D1, SIPA1, LAYN, MS4A6A, RRAS2, ZDHHC24, ACCSL, OR51I1, PELI3, FHIP1B, KRTAP5-5, SF3B2, OR5I1, LRP5, MS4A5, CD3G, TMEM123, DNHD1, OR51Q1, NUDT8, CD5, TSSC4, OR6Q1, GAL3ST3, DCDC1, PIDD1, CTR9, MMP13, OR10G8, OR6X1, COPB1, TEX12, CLDN25, OR4C12, MOGAT2, FAM180B, OR56A3, FAM76B, POLD3, MUC6, OR8U3, ANKK1, PHF21A, GLYAT, BARX2, FEZ1, TMEM109, PUS3, TKFC, CDC42EP2, RAB38, ZNF195, IL18, STIM1, OR51V1, OR4D6, MOB2, WDR74, OR8B2, APLNR, SESN3, DEFB108B, SORL1, BEST1, CASP1, ZNHIT2, MRPL49, RHOD, NPAS4, FTH1, RDX, HPX, SDHD, FAT3, CBL, UCP2, APOA4, NUDT22, NELL1, FAM111B, ACP2, OR8I2, BUD13, OR5L1, MMP20, HBB, OR10A6, ZNF143, STT3A, RNF214, KCNJ5, RHOG, MAP6, OR51M1, C11orf71, OR4A5, PCSK7, TLCD5, CLMP, JRKL, NEU3, HEPN1, IFT46, RNASEH2C, OR5T3, OR5D13, RIC8A, PATE2, OR4A16, KRTAP5-10, TNNT3, ALKBH3, RASSF10, DRC12, NHERF4, STARD10, ANKRD13D, DNAJB13, MYBPC3, HIPK3, MACROD1, FGF19, CCKBR, KAT5, TMEM45B, TMEM179B, ILK, ACAD8, GTF2H1, OR8K3, NRIP3, OR52N2, CDCA5, OR6M1, SAA2-SAA4, LARGE2, TPCN2, OR51F1, HBE1, RAD9A, SLC1A2, CD151, AMBRA1, EHF, TRIM48, UCP3, YIF1A, CEP164, OR8B12, USP35, UBQLNL, GRIA4, SLC5A12, LMNTD2, TMEM41B, ARFIP2, TAF6L, CTSC, SLC22A11, OR8H2, KDM4D, CAPN1, DCPS, SPINDOC, ARHGAP20, MRGPRX3, CDON, NLRP6, OR51B5, HTR3A, FLRT1, RTN4RL2, FOXRED1, YAP1, SOX6, TH, NR1H3, TOLLIP, ZNF408, OR4C46, LRRC4C, FBXO3, EHD1, CHEK1, AIP, CAPN5, SNX19, OR4X2, SERPING1, HPS5, PRPF19, IL18BP, SMPD1, UQCC3, RCE1, TMEM134, IRF7, OR2D2, DRAP1, ROBO3, CCDC85B, ATP5MG, OR51A7, TEAD1, MUC15, HOATZ, PGM2L1, ZNF214, OR4A47, CHID1, ATG16L2, EXT2, ALDH3B1, KRTAP5-2, KMT2A, CEP57, OR5T1, OR8B8, CDHR5, CCDC81, EMSY, OR56B1, MAP3K11, BSX, FXYD2, POU2F3, UEVLD, BLID, KRTAP5-7, MS4A13, OVCH2, OR8H1, TRIM68, SART1, RASGRP2, ABTB2, LRRN4CL, NUP98, PTPN5, HEPACAM, FNBP4, HNRNPUL2, GUCY1A2, CSRP3, CAVIN3, MMP12, LDLRAD3, CSTF3, OR10A4, RRM1, OAF, CLNS1A, NXPE1, UBTFL1, OR52M1, ANAPC15, POU2AF3, SLC43A1, OR1S2, SYT7, OR8U8, IZUMO1R, OR52B6, BTG4, TBCEL, COA4, TSPAN4, SPI1, RPUSD4, CLPB, CD82, IFITM5, BSCL2, TTC17, P2RY2, PRR5L, FRMD8, CARS1, NDUFC2-KCTD14, IFTAP, SCGB1D2, FJX1, TRIM21, C11orf52, BAD, OR4C45, SIK3, MTNR1B, GRM5, CCDC88B, KCNJ11, SLC25A45, OR8G1, INPPL1, ARHGAP32, PLEKHA7, PHLDB1, LRTOMT, OR5M10, HBG2, OSBP, SLC22A25, IFITM2, TAF10, PHRF1, RAB6A, TMEM132A, CKAP5, RBM14-RBM4, SAA1, SLC22A9, OR10S1, OPCML, TTC36, OR5D16, ZNF202, EIF3M, ASCL2, NFRKB, CEP295, ALKBH8, RAPSN, ACTN3, TAF1D, LAMTOR1, ARRB1, CRTAM, UBE4A, PLAAT2, BANF1, MYO7A, NLRX1, GANAB, OR2D3, ZBED5, KCNC1, C2CD3, ME3, RPS3, TMEM225, SAA4, TRIM49D2, MUS81, CNIH2, ASCL3, NCR3LG1, HINFP, WNT11, CCND1, PIK3C2A, LRP4, FOLR2, TYR, FXYD6, CFAP68, KCNK4, OR5L2, KCNA4, KDM2A, OR5D14, TSKU, CRY2, OR51A2, NXF1, TMEM9B, AMPD3, TRPM5, ACY3, C11orf24, PICALM, OR52E2, TPP1, OR5AN1, MMP27, OR2AG2, KCTD21, OR5F1, CNTN5, KCNE3, SCYL1, ELP4, PHOX2A, RAB1B, TCIRG1, KIF18A, MRPL48, MRPL17, PANX3, OR5AS1, PPP2R1B, ROM1, ACAT1, KCNJ1, SPDYC, MMP10, FAR1, AAMDC, STK33, GAB2

Column: 12967_2024_5921_MOESM11_ESM.xlsx-del_genes_conf_90-19q13_31_1
Genes (1348): POU2F2, ZNF565, KDM4B, TJP3, DPP9, RPS28, ZNF543, ZNF480, PTH2, KLHL26, PLIN4, MRPS12, SLC6A16, ECH1, ZNF226, ZNF577, MBD3L3, QPCTL, CATSPERD, IGFL2, NR1H2, ZNF17, NUCB1, DMKN, TOMM40, PIAS4, INAFM1, FPR3, IZUMO2, ICAM4, ZNF681, TMEM190, CHST8, ZNF229, VN1R4, ZNF83, CNFN, MBD3L1, SHD, USP29, FUT6, ZNF429, MYO9B, AKAP8L, PTOV1, ZNF610, ZNF274, PRKCSH, APOC1, NKPD1, DKKL1, C5AR2, OR10H4, PPM1N, ZNF586, CHAF1A, ZNF347, KMT5C, BCL2L12, NDUFS7, SAFB2, BAX, EPS8L1, RPS15, DNASE2, ZNF749, LRFN1, LSM4, MPV17L2, ZNF320, ZBTB45, ZNF773, C19orf53, KLK14, LILRA4, COX6B2, YIF1B, ZNF415, UBA52, LGALS7B, TTC9B, DDX39A, WIZ, ZNF581, GADD45GIP1, OR10H2, GADD45B, VN1R1, EPS15L1, ZNF765, OR7E24, ZNF283, TMPRSS9, NLRP11, SHC2, ZNF491, ZNF91, JOSD2, PEX11G, FPR1, PLPP2, MYDGF, ZNF836, APBA3, SMIM24, TTYH1, ZNF85, EXOSC5, SBK3, MLLT1, RPL13A, LINGO3, A1BG, S1PR5, TCF3, DIRAS1, LILRB3, TNNT1, ZNF77, TBC1D17, RFX2, FSTL3, GATAD2A, CILP2, IFNL2, NDUFA7, MIER2, LILRA6, NMRK2, KLK8, CFD, CLDND2, RCN3, ADM5, ADGRE2, PLPPR3, RTBDN, RNF126, SLC8A2, PDCD5, KCNA7, CNN1, ZNF714, NANOS3, LMTK3, MAP2K2, ZNF599, ZNF814, TDRD12, TMEM205, PPP6R1, LGALS16, LILRB4, ZNF257, MAP1S, DOHH, IGFL3, ACTL9, PSG9, VRK3, ZSCAN5A, NCR1, NLRP5, SIX5, ZNF700, CEACAM4, TMEM59L, PEG3, VSTM2B, OR4F17, TSEN34, ZIM3, ZNF224, ZNF358, EPHX3, FLT3LG, IL11, ZNF30, NOTCH3, SYCN, ABHD17A, PRR19, ZSCAN22, FFAR3, GPI, ASF1B, DHPS, EFNA2, DMPK, RAB8A, DNAAF3, ZNF614, CEACAM8, PSG6, GRIN2D, FKBP8, ZNF671, C19orf12, LILRA5, FCER2, ZNF584, IL4I1, TMEM86B, ZNF441, CCDC8, RRAS, ZNF136, CYP4F8, ABHD8, SIGLEC16, PTBP1, PVR, HSPB6, CEACAM6, MATK, KLF16, ADAMTS10, PPP1R12C, FBL, SIGLECL1, RPS16, LAIR2, ZNF556, CNOT3, ZNF506, TMEM238, ZNF676, HOMER3, INSR, KISS1R, R3HDM4, FEM1A, ANO8, AP1M2, RFX1, YJEFN3, ZNF816, ZNF440, CLC, CSNK1G2, CGB7, HACL2, SHANK1, GALP, KPTN, GDF15, ZNF837, ONECUT3, ZNF181, CCDC124, UBL5, ZNF766, SBK2, GNG8, ELSPBP1, CDC34, PRAM1, ZNF875, THAP8, ZNF667, EID2B, FFAR2, SLC7A9, TSHZ3, YJU2B, RDH8, KLC3, ZNF675, TLE5, SHISA7, WTIP, ODAD1, IFI30, TLE6, KRI1, ADGRL1, EVI5L, GPR108, RAB11B, EIF3G, KLK10, ZNF221, RPL36, LYL1, ARRDC5, WDR88, F2RL3, ZNF835, CEP89, CLEC17A, OR7D4, PPAN, ZNF443, ZNF616, RBM42, PRKCG, ANKRD24, B3GNT3, FAM187B, TIMM50, DPRX, NWD1, ZNF446, CDKN2D, IGFLR1, MUC16, ZNF805, PRPF31, RLN3, ZNF829, TPM4, ZNF737, NTF4, ZNF8, TRAPPC6A, IL12RB1, MAP4K1, ZFP36, LEUTX, AKAP8, U2AF2, KCNJ14, NDUFA3, DAZAP1, STX10, IGFL4, WDR87, SPTBN4, INSL3, KIR2DS4, ZNF615, CCNP, GPR4, IGFL1, ZNF600, CCDC106, ERVV-2, LILRA3, FUT1, ZNF573, BCL3, CCL25, TYK2, PRX, PHLDB3, ZNF625, ZNF461, CYP4F3, ZNF791, CD209, OR7A17, ZFP28, AMH, ZNF45, DOT1L, HSPBP1, CYP2S1, ZNF776, CLPTM1, MAG, TRIR, NFIX, GARRE1, ZNF808, KLK13, YIPF2, GTF2F1, RPS5, ZNF626, KCNN4, DPF1, PLEKHG2, TIMM44, SH3GL1, HNRNPM, HAS1, EID2, CA11, ZNF486, IL27RA, C19orf18, ACP7, ZNF404, HDGFL2, TSLIG3C, CARD8, PPAN-P2RY11, ZNF729, TSKS, ZFP14, ICAM5, SIGLEC6, ZNF43, PPP1R14A, NR2C2AP, RPS19, CXCL17, GTPBP3, OR2Z1, NDUFA13, SPINT2, ELANE, ZNF492, HRC, ZNF71, PNPLA6, SCGB2B2, SNRPA, CLASRP, ZNF551, ZNF383, ZNF701, EXOC3L2, ARHGEF1, CNN2, KLK6, SIGLEC10, TMEM150B, LSM7, DUXA, COX6B1, ZNF211, PAFAH1B3, ALKBH7, ZNF559, STRN4, TNPO2, CD79A, ZNF569, KANK3, TMEM221, SPHK2, ZNF784, ZNF420, CIRBP, ZGLP1, OLFM2, NPAS1, ZNF554, EPN1, OR7A5, GAPDHS, MFSD12, ZSCAN18, GRIK5, KEAP1, ZNF432, ZNF296, DAND5, PKN1, ELOF1, BTBD2, KLK15, ZNF155, OR10H1, TNNI3, SH2D3A, ZNF772, CHMP2A, ZNF550, BST2, RDH13, TNFSF14, BICRA, SCAMP4, PSG3, CYP2A13, ZNF180, HIPK4, PSG8, MAST3, BORCS8, ZNF653, DYRK1B, WDR62, SHFL, SELENOW, RTN2, ZNF234, HAMP, KCNK6, LIN7B, ERVV-1, ZNF558, AZU1, TIMM13, CRTC1, ZNF562, APLP1, AXL, MYH14, ZNF536, NAPSA, DNM2, MED25, CARM1, HPN, KLK2, ELAVL1, GRIN3B, TIPE1, ZNF816-ZNF321P, HAUS5, ZNF331, SMIM7, ZNF544, CTU1, ZNF222, LGALS14, SAXO5, VASP, ABCA7, B9D2, SCN1B, ZNF726, ANGPTL4, ZNF549, FAAP24, WDR18, ZNF548, PPP1R15A, CTXN1, MPND, PTGIR, ZFP30, DHX34, ZNF606, KIRREL2, ZNF582, SYNGR4, ILF3, SAE1, BLOC1S3, CLEC4M, APC2, CEBPA, FSD1, CD320, ZNF416, THOP1, MCEMP1, CCDC61, UBA2, PIK3R2, NLRP4, EMP3, RFPL4A, MVB12A, LENG8, ZNF682, SIGLEC9, GZMM, KLK5, FCHO1, RPS9, ZNF607, SRRM5, RUVBL2, COLGALT1, MBOAT7, LRRC8E, ZNF444, CIC, MEIS3, PIN1, ZSCAN4, IRF3, PIH1D1, MIA, KIR3DL2, ADGRE3, ZNF571, ZNF845, DDA1, OR7A10, ZNF557, FUT3, LENG1, PLEKHF1, ZNF93, TMIGD2, ZNF134, PRODH2, VAV1, ALKBH6, MRPL4, ANKRD27, MBD3L5, ZNF253, TRIP10, GRAMD1A, GPR32, FARSA, NTN5, RPL28, FGF22, LMNB2, PDE4C, ATP8B3, ZNF529, RAB3D, CRLF1, PNKP, YJU2, ZNF473, ITPKC, TNFSF9, ZNF587B, SSBP4, MCOLN1, TUBB4A, ZNF99, ATF5, DHDH, LIG1, SLC27A5, MRPL34, CEACAM21, ZBTB32, TMEM147, EPOR, FBXO27, PRDX2, CCDC159, CD177, NDUFB7, GARIN5A, MOB3A, CYP4F11, ATP1A3, FBXO46, PLEKHA4, PGPEP1, PPP5C, HOOK2, ETFB, UNC13A, MAP3K10, ATP5F1D, GSK3A, ZNF555, FCGBP, MAN2B1, ACSBG2, PPFIA3, ZNF793, ZNF709, STK11, PODNL1, NECTIN2, GPX4, NIBAN3, NOP53, ZC3H4, LIPE, CEACAM18, ZNF559-ZNF177, ERICH4, PDCD2L, NUDT19, ZNF160, PALM3, SNRNP70, NXNL1, SACK1E, C19orf25, LRG1, MAU2, LHB, RASGRP4, GPATCH1, LYPD5, ZNF20, RNASEH2A, PRKACA, ZNF699, NANOS2, ZNF460, NPHS1, ZNF677, PNMA8B, SPRED3, ERF, SLC1A5, ZNF302, COX7A1, REXO1, ZNF724, POLD1, SLC44A2, MAP2K7, SPACA6, OSCAR, EBI3, BSG, OR1M1, OR7D2, FUZ, KANK2, ZNF525, RASAL3, IRGC, KHSRP, TFPT, ZNF333, FBXL12, APOE, CPAMD8, GIPC1, POLR2I, ZNF175, QTRT1, ZNF317, CERS4, XRCC1, ZNF69, TRIM28, FXYD7, PNMA8A, PPP1R13L, DENND1C, OPA3, CACNG6, CYP4F22, LTBP4, RPL18A, LONP1, FOXA3, MRPL54, SLC35E1, LENG9, ZNF560, ACP5, ZNF526, KIR3DL3, STXBP2, CACNA1A, TRPM4, GYS1, S1PR4, SIGLEC5, SF3A2, RYR1, PSG2, TSPAN16, PPP1R37, FKRP, LYPD4, CCDC97, MEGF8, ZNF574, URI1, PLK5, ZNF284, POLR1G, PSG5, ZNF112, EML2, ZNF534, HIF3A, ANGPTL6, LDLR, SIGLEC12, STAP2, FBXO17, LIN37, PCSK4, ZNF563, CDC37, CAMSAP3, PTPRS, OR7G3, MRI1, MEX3D, CBLC, FFAR1, CEACAM3, SPC24, HSH2D, RHPN2, SGTA, ZNF570, PIP5K1C, SYT5, ZNF568, LIM2, TULP2, TINCR, MARK4, MED16, TEX101, PGLYRP2, KLK9, CD37, CALR3, SIPA1L3, VN1R2, CLEC11A, LILRB5, ZNF627, SBSN, NLRP9, FAM32A, IQCN, DMRTC2, CYTH2, ACER1, SUPT5H, AP3D1, PLD3, ICAM1, TECR, KLK4, ARHGAP45, ZNF579, HNRNPUL1, KCNC3, ZNF418, USHBP1, CIMAP1D, ARHGEF18, CGB2, ZSCAN1, EMC10, TMC4, VMAC, CGB8, LSR, NFKBIB, LILRB1, CRB3, ZFR2, CHERP, ETV2, SLC39A3, ZFP82, TPGS1, PLPPR2, UBE2S, ZNF100, ZNF146, POLR2E, GIPR, ZNF865, PSG1, ZNF507, ZNF547, ADAMTSL5, ZNF431, KLK1, PAK4, SYMPK, ZNF135, VSTM1, CADM4, APOC2, LGI4, ZNF114, KASH5, UHRF1, COQ8B, PALM, ZNF382, CGB5, COL5A3, RAB3A, ZNRF4, DDX49, BSPH1, GCDH, ZNF878, KIR2DL3, NUP62, PGLYRP1, PLEKHJ1, DUS3L, ZNF345, LRP3, NLRP8, OCEL1, PRMT1, ZNF256, RPS11, CAPN12, IFNL3, ZNF493, ZNF417, AURKC, ZNF780A, FPR2, NOSIP, SPACA4, HMG20B, SMARCA4, ZNF567, TMEM145, AKT1S1, PRRG2, C19orf44, ZNF428, CBARP, LILRB2, SPIB, SMG9, PPP2R1A, ZNF844, ACTN4, ZNF324B, ZNF264, MBD3, FDX2, CYP2B6, IER2, PSG7, ZNF841, ZNF787, EGLN2, ZNF761, LGALS4, TMEM259, C5AR1, ZNF439, ICAM3, DCAF15, TPRX1, CCNE1, CYP4F2, ZNF132, CREB3L3, PROSER3, RAVER1, IZUMO4, ZSWIM4, WDR83, LILRA1, ZNF587, KIR2DL4, SIGLEC8, ARHGAP35, C19orf33, ACTMAP, PLAUR, PRR22, TMEM161A, ZNF227, ZNF611, ZNF98, UPF1, ELAVL3, KRTDAP, DNMT1, ZNF230, CAPS, ZNF628, ANGPTL8, LGALS7, CACTIN, CPT1C, TMEM38A, ZNF575, CIB3, CD33, ZNF223, MYO1F, CALR, MICOS13, SIGLEC7, BORCS8-MEF2B, ZNF541, RGS9BP, ZNF540, SAFB, ZNF260, SBNO2, AKT2, ZNF90, ZNF468, DACT3, CEACAM5, JSRP1, ZNF524, BRME1, SWSAP1, PSMD8, FCGRT, CD70, UBE2M, ARHGAP33, TEKTIP1, IZUMO1, IFNL1, ETHE1, IRF2BP1, ZNF585A, RSPH6A, NLRP7, NCCRP1, C19orf47, LILRA2, HCST, FOSB, ARMC6, CLEC4G, KDELR1, CAPNS1, FZR1, UPK1A, TSSK6, ZNF44, ARRDC2, KIR3DL1, MAMSTR, ZNF121, ZNF233, CACNG7, GEMIN7, ADAT3, ZNF850, NLRP12, ZNF578, FXYD5, ERCC2, SCAF1, HAPLN4, P2RY11, PRTN3, MED29, SHKBP1, UBXN6, TGFB1, ZNF329, RPL18, TMED1, ZNF154, TMEM160, JUNB, ZNF546, RAX2, ZNF561, ECSIT, CD22, POLRMT, UQCRFS1, SIRT6, ZNF530, SUGP1, CALM3, CABP5, ZNF433, ATG4D, NFIC, ISYNA1, HSD17B14, TEKTL1, DMWD, GMFG, ZNF430, S1PR2, GP6, FIZ1, ZNF823, SIN3B, IGSF23, BRD4, SULT2B1, COPE, CYP2A7, BABAM1, REEP6, MADCAM1, MIDN, TRAPPC5, PSMC4, ZNF254, GNA11, LYPD3, RASIP1, CC2D1A, OAZ1, OR10H3, FCAR, NRTN, SYT3, LPAR2, OR7G2, ZNF880, SARS2, SPMAP2, ZNF426, ZNF208, SAMD1, ZNF763, CASP14, ZNF225, DOCK6, ZNF14, GGN, KLK11, PSENEN, ATP13A1, CRX, GDF1, C19orf73, ACP4, OR7C2, CYP2A6, ZNF266, PET100, ZNF528, TYROBP, C19orf38, ATP4A, MISP, ZNF585B, ZNF57, RGL3, KCTD15, KLF2, ZNF566, SLC17A7, CDC42EP5, KLK12, NACC1, U2AF1L4, PGLS, ZNF649, OR1I1, KCNN1, ISOC2, ATCAY, CACNG8, NR2F6, SDHAF1, MYPOP, CLIP3, SLC7A10, SERTAD3, FUT5, CCDC9, RETN, ZNF738, GNA15, ZNF846, ADGRE1, MAST1, C3, RINL, RAD23A, XAB2, ZIK1, GNG7, BBC3, TBCB, LRRC25, C19orf81, MBD3L2, ANKLE1, CYP2F1, PLA2G4C, ZNF101, RANBP3, SLC25A41, SAMD4B, SLC25A23, NLRP2, HNRNPL, FBXW9, FGF21, ASPDH, SIGLEC11, CKM, LAIR1, PRKD2, ZNF419, TBXA2R, PDE4A, ZBTB7A, CEACAM20, KIR2DL1, PLIN5, ZNF792, VSIG10L, ZNF708, SIRT2, NCAN, OR7G1, CGB1, SNAPC2, USF2, NDUFA11, KLK7, TLE2, JUND, HCN2, CEACAM16, TM6SF2, GRWD1, TIMM29, WDR83OS, IGLON5, RELB, CATSPERG, PRSS57, LGALS13, FTL, NLRP13, KLK3, EEF2, POP4, TARM1, GET3, DAPK3, TRMT1, NCLN, B3GNT8, OR7C1, PTGER1, LRFN3, ZNF490, SLC5A5, GIPC3, PSG4, LSM14A, SYDE1, ALDH16A1, SSC5D, MED26, ZNF780B, ELL, FBN3, JAK3, OR10H5, MZF1, GMIP, ZNF790, ZNF304, KLF1, ZNF414, ZNF177, GARIN5B, CEBPG, DEDD2, SUGP2, ZNF580, PCP2, NUMBL, ZNF564, KXD1, BLVRB, MYADM, ZNF442, LRRC4B, DMAC2, ZNF552, RPSA2, MEF2B, ZNF471, FAM174C, AP1M1, AP2A1, SLC27A1, PLVAP, RFXANK, USE1, TEAD2, NKG7, ZNF613, AP2S1, SIGLEC14, BEST2, SNRPD2, TMEM91, ZNF470, EHD2, CEACAM7, DPY19L3, ZNF235, ZNF583, COMP, ZNF324, ARID3A, DNAJB1, TICAM1, PEPD, ZNF497, ZNF813, FXYD1, PTPRH, REX1BD, PAF1, NOVA2, C2CD4C, CYP4F12, BCAT2, RABAC1, MYBPC2, CLPP, PBX4, ZNF28, RAB4B, PSPN, BCKDHA, SERTAD1, DBP, ZNF350, SYCE2, PRR12, SYNE4, ZIM2, ZNF576, SLC25A42, ODAD3, GAMT, IRGQ, TMEM143, SPPL2B, MKNK2, BRSK1, SELENOV, CERS1, SEMA6B, PLIN3, ZSCAN5B, SULT2A1, NAPA, ZNF799, UQCR11, NAT14, BCAM, HAUS8, DLL3, NFKBID, APOC4, PSG11, ZNF665, CEACAM19, SLC1A6, CEACAM1, ZNF527, PEAK3, MBD3L4, HSD11B1L, FXYD3, EIF3K, CELF5, FUT2, ZNF285, ERCC1

Column: 12967_2024_5921_MOESM11_ESM.xlsx-del_genes_conf_90-20q13_33_1; 12967_2024_5921_MOESM11_ESM.xlsx-del_genes_conf_90-20p11_21; 12967_2024_5921_MOESM11_ESM.xlsx-del_genes_conf_90-20q13_33_2
Genes (518): HRH3, PDRG1, TTLL9, ACTL10, BPI, PPP1R16B, SACK1C, SHLD1, TMC2, ANKEF1, LBP, PRNP, PTPRT, DEFB118, VSX1, SAMHD1, DPM1, NSFL1C, TMEM239, EPPIN-WFDC6, SNRPB2, MYT1, CDH4, WFDC6, FLRT3, CEP250, TOX2, DEFB128, GZF1, C20orf202, OSBPL2, PMEPA1, SCP2D1, PFDN4, TTI1, SLC2A4RG, BPIFB3, GDAP1L1, SLC4A11, NFATC2, CST8, KCNK15, STK4, WFDC5, SLA2, FKBP1A, PAK5, ARFGEF2, TTPAL, TOP1, STAU1, COX4I2, PRELID3B, SCAND1, YTHDF1, MAP1LC3A, KIF3B, GNAS, CST4, RAD21L1, PLCB4, RPN2, NFS1, DIDO1, CHD6, SCRT2, ASIP, SPATA2, SAMD10, VPS16, ZNF343, TP53RK, PCED1A, RSPO4, FOXS1, FASTKD5, C20orf144, ADAM33, ZCCHC3, RAE1, LRRN4, EIF6, STMN3, MANBAL, TAF4, SIRPA, PLCG1, SIGLEC1, RBCK1, RASSF2, BCAS4, SEL1L2, BPIFB2, CTNNBL1, UBE2V1, SIRPG, CHRNA4, GGT7, TNNC2, MYH7B, LAMP5, MTCL2, TNFRSF6B, SPINT4, MMP9, ELMO2, TP53INP2, OXT, SLCO4A1, MMP24, WFDC2, RALY, NOP56, SMOX, PROCR, DNAAF9, CCM2L, SULF2, SLC13A3, DEFB126, ZNFX1, SLC2A10, SLC12A5, SLC35H1, STK35, DTD1, SPEF1, WFDC3, CYP24A1, CD93, PEDS1, SEMG2, DEFB121, MCM8, CST3, PIGT, EMILIN3, TGM6, ENTPD6, COMMD7, SERINC3, RGS19, THBD, RBM38, EIF2S2, HNF4A, KIZ, SIRPD, STX16, CCN5, ESF1, MYLK2, BPIFA1, HELZ2, CDC25B, VSTM2L, ZSWIM1, ACSS2, FERMT1, CST11, RIN2, SS18L1, TCF15, SPO11, TRIB3, WFDC8, PI3, CBLN4, CPNE1, ZHX3, PLCB1, ZNF217, GFRA4, LIME1, ATP5F1E, PET117, ZNF337, BPIFA2, ZNF335, PAX1, COL9A3, SRSF6, OGFR, NPBWR2, SALL4, ZSWIM3, MRGBP, PYGB, B4GALT5, NCOA6, ADRM1, SLC32A1, GGTLC1, TPX2, ZMYND8, ADRA1D, SNRPB, RBBP8NL, PHACTR3, RBPJL, C20orf141, APCDD1L, ZBTB46, SLC23A2, OTOR, EYA2, AURKA, BLCAP, SOX18, SUN5, ATRN, NINL, APMAP, BANF2, BFSP1, EEF1A2, CHMP4B, BIRC7, DSN1, ITPA, ZFP64, IDH3B, HAO1, SIRPB2, E2F1, C20orf204, MAPRE1, MACROD2, BTBD3, MKKS, SNX5, DNTTIP1, PSMA7, LAMA5, PPDPF, ARHGAP40, ISM1, KCNG1, PTPN1, LPIN3, MATN4, PTK6, XKR7, BCL2L1, TRMT6, CDK5RAP1, DZANK1, MOCS3, NKX2-2, UBOX5, REM1, ZNF831, TCEA2, TGM2, BCAS1, RBBP9, CNBD2, DHX35, MYBL2, SLC24A3, UQCC1, SNAI1, PDYN, PTPRA, NOL4L, L3MBTL1, WFDC11, RTF2, FITM2, MROH8, GHRH, SLC52A3, CTSA, RIPOR3, RBL1, PCK1, PHF20, TGM3, JPH2, NANP, ABHD12, PIGU, ROMO1, SPTLC3, OSER1, NDRG3, DEFB127, CBFA2T2, MCTS2, MAFB, AHCY, R3HDML, TMEM230, DYNLRB1, CTSZ, KIF16B, CST2, TBC1D20, HM13, PROKR2, BPIFA3, CST5, DEFB123, BPIFB4, SDCBP2, NCOA5, BPIFB1, VAPB, PABPC1L, KCNB1, NAPB, BHLHE23, TLDC2, RALGAPA2, ADA, GSS, ZNF341, SLPI, GATA5, RBM39, HSPA12B, RPRD1B, RNF24, BMP7, SNPH, COL20A1, SNAP25, ABHD16B, CRLS1, NECAB3, FAM209A, CSTF1, SNX21, SPAG4, FAM110A, PRPF6, EPPIN, ASXL1, TFAP2C, LSM14B, ACSS1, NTSR1, SYS1, TM9SF4, EPB41L1, CST9L, CRNKL1, FAM209B, DEFB115, DEFB116, DLGAP4, OVOL2, ERGIC3, YWHAB, GCNT7, AAR2, EDN3, JAG1, DNAJC5, SRXN1, RPS21, NPEPL1, PREX1, NDUFAF5, ACTR5, RAB22A, CTCFL, NRSN2, MYL9, TPD52L2, TCFL5, POLR3F, NELFCD, ITCH, ADISSP, TMX4, IFT52, ZGPAT, PCMTD2, ZBP1, LKAAEAR1, ADIG, UCKL1, PSMF1, MC3R, SYCP2, NEURL2, ZNF133, DEFB132, DOK5, SGK2, RTEL1, TUBB1, DDX27, NCOA3, DDRGK1, GPCPD1, TGIF2, NKAIN4, CST9, SYNDIG1, RRBP1, AP5S1, CEBPB, HCK, SSTR4, SPATA25, DSTN, PXMP4, ANGPT4, WFDC9, WFDC13, CASS4, DUSP15, PLAGL2, WFDC10B, GTSF1L, SIRPB1, UBE2C, MTG2, ZNF512B, DEFB125, DEFB119, SEC23B, C20orf96, ADNP, DEFB124, WFDC10A, CSNK2A1, OPRL1, SPINT3, GINS1, TOMM34, PCIF1, RAB5IF, RNF114, EDEM2, SEMG1, FNDC11, PANK2, ACOT8, CSE1L, RALGAPB, CD40, OCSTAMP, ID1, NXT1, PCSK2, SRMS, ATP9A, CST7, CENPB, MRPS26, CDH26, SRC, AVP, DBNDD2, C20orf203, ARFRP1, PCNA, MIMS2, GDF5, DEFB129, KCNS1, INSM1, ARFGAP1, PPP1R3D, PKIG, TRPC4AP, SMIM26, SOX12, SDC4, SNTA1, KIAA1755, GNRH2, CDH22, RBM12, WFDC12, ZNF334, PEDS1-UBE2V1, PARD6B, NNAT, CPXM1, SLC9A8, SLC17A9, PTGIS, EBF4, DNMT3B, TASP1, NAA20, CFAP61, TMEM74B, MAVS, CIMIP1, C20orf173, GID8, CHGB, CABLES2, TSHZ2, BMP2, CST1, FAM217B, CSTL1, XRN2, FOXA2, BPIFB6, GMEB2, PLTP, NKX2-4, PRND, POFUT1, SACK1D, TP53TG5, KCNQ2, RIMS4, CDS2, SLX4IP, MGME1
